Source: Rummagene, which extracts columns of genes from supplementary tables. Genes are given as human symbols even where the study used another organism, and not in the table's order.

Genes (2038): AAGAB, AARS1, AARSD1, AASDHPPT, ABCB10, ABCD3, ABCE1, ABCF1, ABCF2, ABRAXAS1, ABTB3, ACAP1, ACAT1, ACIN1, ACLY, ACOT7, ACOX1, ACSL1, ACSL3, ACTB, ACTBL2, ACTC1, ACTL6A, ACTN4, ACTR1A, ACTR5, ACTR8, ADAM32, ADAR, ADCK2, ADD1, ADD3, ADGRG4, ADH5, ADNP, AFF1, AFF2, AFF3, AFF4, AFG2A, AGFG1, AGPS, AHCTF1, AHCY, AHDC1, AHSA1, AIFM1, AIMP2, AIP, AKAP17A, AKAP8, AKAP8L, AKT2, ALDH1A2, ALDH3A2, ALDH4A1, ALG3, ALG6, ALKBH5, ALYREF, ANAPC1, ANAPC4, ANAPC5, ANKRA2, ANKRD11, ANKRD12, ANKRD30A, ANLN, ANP32E, ANXA1, ANXA11, ANXA2, ANXA6, AP1G1, AP2M1, AP3D1, API5, APRT, AQP7, AQR, ARCN1, ARF3, ARF4, ARF5, ARF6, ARFGAP2, ARG1, ARGLU1, ARHGAP1, ARHGAP15, ARHGAP19, ARHGAP25, ARHGAP27, ARHGAP4, ARHGAP45, ARHGDIB, ARHGEF1, ARHGEF6, ARID1A, ARID1B, ARID2, ARID3A, ARID3B, ARID4A, ARID4B, ARID5B, ARL1, ARL14EP, ARL3, ARL8B, ARMC6, ARPC1B, ARPC4, ASCC3, ASH2L, ASMTL, ASNS, ASS1, ASXL2, ATAD1, ATAD5, ATF2, ATF7, ATIC, ATL3, ATP13A1, ATP2A2, ATP2A3, ATP5F1A, ATP5PB, ATRX, ATXN10, ATXN1L, ATXN2L, ATXN7, ATXN7L1, ATXN7L3, AURKB, BABAM1, BABAM2, BACC1, BACH1, BACH2, BAG2, BAG5, BAG6, BAHCC1, BANP, BAP1, BARD1, BAZ1A, BAZ1B, BBX, BCAR1, BCAS2, BCL11A, BCL11B, BCLAF1, BCOR, BCORL1, BCR, BEND3, BEND5, BICRA, BLM, BLVRA, BMI1, BMP2K, BMS1, BOD1L1, BOP1, BPTF, BRCA1, BRCA2, BRCC3, BRD1, BRD2, BRD4, BRD7, BRD8, BRD9, BRIP1, BRIX1, BRMS1, BRMS1L, BRPF1, BTAF1, BUB3, BUD13, BUD31, BYSL, BZW1, C1QBP, C1orf35, C9orf78, CABIN1, CACNA1C, CACYBP, CAD, CALR, CAMK2G, CAMK4, CAND1, CAND2, CANX, CAPN1, CAPZB, CARHSP1, CARM1, CARMIL2, CASP14, CASP6, CASP8AP2, CASZ1, CBFA2T2, CBFB, CBLL1, CBS, CBX2, CBX3, CBX4, CBX5, CBX8, CCAR1, CCAR2, CCDC13, CCDC174, CCDC30, CCDC97, CCNH, CCNK, CCNT1, CCNT2, CCT2, CCT3, CCT4, CCT5, CCT6A, CCT7, CCT8, CD3E, CDC123, CDC16, CDC23, CDC27, CDC40, CDC42, CDC45, CDC5L, CDC73, CDCA2, CDCA5, CDIPT, CDK1, CDK11B, CDK12, CDK13, CDK19, CDK5, CDK6, CDK7, CDK9, CDKN2AIP, CDS2, CDYL, CEBPZ, CELF1, CELF2, CENPF, CENPV, CEP170, CEPT1, CFAP20, CFDP1, CFL1, CGGBP1, CGN, CHAF1A, CHAF1B, CHAMP1, CHCHD3, CHD1, CHD1L, CHD2, CHD3, CHD4, CHD6, CHD7, CHD8, CHD9, CHERP, CHMP4B, CHTF18, CHTOP, CHUK, CIAPIN1, CIC, CIZ1, CKAP5, CLIC1, CLNS1A, CLP1, CLSTN1, CLTC, CMAS, CMPK1, CMTR1, CNN2, CNOT1, CNOT9, CNP, COIL, COMT, COPA, COPB1, COPB2, COPG1, COQ6, CORO1A, CORO1C, CORO7, CPNE1, CPNE3, CPSF1, CPSF2, CPSF3, CPSF4, CPSF6, CPSF7, CPT1A, CREB1, CRNKL1, CRYBG1, CSDE1, CSE1L, CSK, CSNK1A1, CSNK2A1, CSTF2, CSTF2T, CTBP1, CTCF, CTNNBL1, CTPS1, CTR9, CTSG, CUL4B, CUX1, CWC22, CWC25, CWC27, CWF19L1, CWF19L2, CXCR4, CXXC1, CYB5B, CYB5R1, CYB5R3, CYBC1, DARS1, DARS2, DAXX, DAZAP1, DBN1, DBR1, DCAF7, DCAKD, DCK, DCLRE1A, DCTN1, DDB1, DDOST, DDX1, DDX10, DDX11, DDX17, DDX18, DDX19A, DDX20, DDX21, DDX23, DDX24, DDX31, DDX39A, DDX39B, DDX3X, DDX41, DDX42, DDX46, DDX47, DDX5, DDX50, DDX51, DDX52, DDX55, DDX6, DEF6, DEK, DGCR8, DGKA, DHCR24, DHCR7, DHX15, DHX16, DHX35, DHX37, DHX38, DHX40, DHX8, DHX9, DIAPH1, DIDO1, DIMT1, DIS3, DKC1, DMAP1, DNAAF5, DNAJA1, DNAJA2, DNAJB1, DNAJC11, DNAJC13, DNAJC17, DNAJC2, DNAJC7, DNAJC8, DNAJC9, DNM1L, DNM2, DNMT1, DNMT3A, DNTTIP1, DOCK2, DOCK7, DOT1L, DPF2, DPM1, DRG2, DROSHA, DSP, DSTN, DTYMK, DUSP12, DYNC1H1, DYNC1LI1, DYNLL1, DYNLL2, DYRK1A, E2F3, E2F4, E2F6, E2F8, EAF1, ECT2, EDC3, EDC4, EED, EEF1A1, EEF1B2, EEF1E1, EEF1G, EEF2, EEF2K, EFL1, EFTUD2, EHMT2, EIF2A, EIF2AK2, EIF2S1, EIF2S2, EIF3A, EIF3E, EIF3F, EIF3G, EIF3M, EIF4A1, EIF4A2, EIF4A3, EIF4B, EIF4G2, EIF5, EIF5A, EIF5B, ELAVL1, ELF1, ELF2, ELL, ELMO1, ELOA, ELOB, ELOC, ELOVL5, ELP3, EMC8, EMD, EME1, EMG1, EMSY, ENY2, EP300, EP400, EPC1, EPC2, EPHX2, EPRS1, EPSTI1, ERCC3, ERCC4, ERCC5, ERG28, ERH, ERICH1, ERLIN1, ESCO1, ESF1, ESS2, ESYT1, ESYT2, ETFA, ETS1, ETV6, EXOC2, EXOSC1, EXOSC10, EXOSC2, EXOSC3, EXOSC4, EXOSC5, EXOSC6, EXOSC7, EXOSC8, EXOSC9, EZH1, EZR, FADS1, FADS2, FAF2, FAM50A, FAM76A, FAM76B, FANCD2, FANCI, FARSB, FASN, FBL, FBXO38, FDFT1, FEN1, FER, FERMT3, FES, FHIP2A, FHL1, FIP1L1, FKBP4, FKBP8, FLI1, FLII, FLNA, FLNB, FMNL1, FNBP4, FOXJ3, FOXK1, FOXK2, FOXP1, FOXP4, FRG1, FTSJ3, FUBP1, FUBP3, FUS, FXR1, FYB1, FYRD1, FYTTD1, G3BP1, G3BP2, G6PD, GABPA, GAK, GALK1, GALNT10, GANAB, GAPDH, GAPVD1, GAR1, GARIN4, GARS1, GART, GATA3, GATAD2A, GATAD2B, GBF1, GCN1, GEMIN4, GET3, GFPT1, GIMAP1, GIMAP4, GIMAP5, GIMAP6, GLRX3, GLYR1, GMEB1, GMEB2, GMFG, GMPS, GNA14, GNAI2, GNAQ, GNAS, GNL1, GON4L, GPALPP1, GPATCH1, GPATCH4, GPATCH8, GPI, GPKOW, GPS2, GPX4, GSDMA, GSDMD, GSE1, GSK3A, GSPT1, GSTK1, GSTM3, GSTM5, GSTP1, GTF2A1, GTF2A2, GTF2B, GTF2E1, GTF2E2, GTF2F1, GTF2F2, GTF2H1, GTF2H2, GTF2H4, GTF2I, GTF2IRD1, GTF3C1, GTF3C2, GTF3C3, GTF3C4, GTF3C5, GTPBP4, GTSE1, H1-10, H1-2, H1-3, H1-4, H1-5, H2AC1, H2AZ1, H2BC12, H2BC26, H3-7, HACD3, HAT1, HBS1L, HCFC1, HCFC2, HDAC1, HDAC2, HDAC3, HDGF, HDGFL2, HDHD5, HEATR1, HEATR3, HELLS, HIRA, HIVEP1, HJURP, HK1, HLCS, HLTF, HMBOX1, HMCES, HMG20A, HMG20B, HMGB1, HMGB2, HMGCS1, HMGN3, HMGXB4, HNRNPA0, HNRNPA1, HNRNPA2B1, HNRNPA3, HNRNPAB, HNRNPC, HNRNPD, HNRNPDL, HNRNPF, HNRNPH1, HNRNPH2, HNRNPH3, HNRNPK, HNRNPL, HNRNPM, HNRNPR, HNRNPU, HNRNPUL1, HNRNPUL2, HOMEZ, HP1BP3, HPF1, HSD17B10, HSD17B4, HSDL2, HSP90AA1, HSP90AB1, HSP90B1, HSPA14, HSPA4, HSPA4L, HSPA5, HSPA8, HSPBP1, HSPE1, HSPH1, HTATSF1, HUWE1, HYOU1, IARS1, IARS2, ICE1, ICE2, IFIT5, IGF2BP1, IGF2BP3, IK, IKZF1, IKZF2, IKZF5, ILF2, ILF3, ILKAP, IMMT, IMP3, IMPDH2, INCENP, ING1, ING3, ING4, ING5, INO80, INO80B, INO80C, INO80D, INO80E, INTS1, INTS10, INTS11, INTS12, INTS13, INTS14, INTS15, INTS3, INTS4, INTS5, INTS6, IPO4, IPO5, IPO9, IQGAP2, IRF2, IRF2BP1, ITK, IWS1, JADE3, JMJD1C, JUND, JUP, KANSL1, KANSL2, KANSL3, KAT2B, KAT5, KAT6A, KAT6B, KAT7, KAT8, KBTBD7, KCNAB2, KDELR1, KDELR2, KDM1A, KDM1B, KDM2A, KDM2B, KDM3B, KDM5A, KDM6A, KHDC4, KHDRBS1, KHSRP, KIAA1958, KIF11, KIF18B, KIF20B, KIF22, KIF23, KIF2A, KIF2C, KIF4A, KIF5B, KIFC1, KIN, KLF12, KMT2A, KMT2B, KMT2C, KMT2D, KNL1, KNOP1, KPLCE, KPNA1, KPNA2, KPNA3, KPNA4, KPNB1, KRI1, KRT1, KRT9, L3MBTL2, L3MBTL3, LARP4, LARS1, LAS1L, LBR, LCK, LCP1, LDB1, LDHA, LEMD3, LENG8, LEO1, LGALS9, LIAS, LIG1, LIG3, LIG4, LIN37, LIN54, LIN9, LMAN1, LMNB1, LMNB2, LONP2, LPCAT1, LRIF1, LRRC23, LRRC59, LRWD1, LSG1, LUC7L, LUC7L2, LUC7L3, LYAR, LYPLA2, LYRM7, MACROH2A1, MAD2L1, MAFF, MAGED1, MAGED2, MAGOHB, MAN1B1, MAP2K1, MAP2K2, MAP2K3, MAP2K7, MAP4, MAP4K4, MAPK14, MAPK3, MAPRE2, MARS1, MAST2, MASTL, MATR3, MAU2, MAZ, MBD3, MBD4, MBNL1, MBTD1, MCM10, MCM2, MCM3, MCM3AP, MCM4, MCM5, MCM6, MCM7, MCRS1, MDC1, MDN1, ME2, MEAF6, MECP2, MED1, MED12, MED12L, MED13, MED13L, MED14, MED15, MED16, MED17, MED23, MED26, MED30, MED4, MED8, MEF2D, MEN1, MEPCE, METAP1, METTL13, MFAP1, MGA, MGST3, MICAL1, MICOS13, MIDEAS, MIF, MKI67, MKRN2, MLH1, MLLT1, MLLT10, MLLT3, MLLT6, MMAA, MMS19, MNAT1, MOGS, MORC2, MORC3, MORF4L1, MORF4L2, MOV10, MPDU1, MPHOSPH10, MPHOSPH6, MPHOSPH8, MPP1, MRE11, MRGBP, MRPL22, MRPL42, MRPS6, MRTFB, MSANTD2, MSL1, MSL2, MSL3, MSL3B, MSN, MTA1, MTA2, MTA3, MTCH1, MTCH2, MTDH, MTF2, MTHFD1, MTMR14, MTMR2, MTOR, MTREX, MUS81, MVK, MYB, MYBBP1A, MYBL2, MYEF2, MYH7, MYH9, MYO18A, MYO1B, MYO1G, MYSM1, NAA15, NAB1, NACC1, NAMPT, NAP1L1, NARS1, NASP, NAT10, NBAS, NBN, NCAPD2, NCAPD3, NCAPG, NCAPH, NCBP1, NCBP2, NCBP3, NCOA1, NCOA6, NCOA7, NCOR1, NCOR2, NDUFA13, NDUFAF3, NDUFAF7, NDUFS1, NDUFS3, NDUFV1, NEK7, NELFA, NELFB, NELFCD, NELFE, NFIC, NFIL3, NFIX, NFRKB, NFS1, NFYC, NHP2, NIPBL, NKRF, NKTR, NMT2, NNT, NOB1, NOC2L, NOC3L, NOC4L, NOL10, NOL6, NOL8, NOL9, NOLC1, NOM1, NONO, NOP10, NOP14, NOP2, NOP56, NOP58, NOP9, NOSIP, NPAT, NPM1, NPM3, NR2C2, NRDE2, NRF1, NSD1, NSD2, NSD3, NSDHL, NSF, NSMCE4A, NSRP1, NSUN2, NSUN4, NSUN5, NTHL1, NTMT1, NTPCR, NUBP2, NUCLEOLIN, NUDC, NUDCD1, NUDCD2, NUDT2, NUDT21, NUDT8, NUMA1, NUP107, NUP133, NUP153, NUP160, NUP188, NUP205, NUP214, NUP50, NUP54, NUP58, NUP62, NUP85, NUP88, NUP93, NUP98, NXF1, NXT2, OBI1, OCIAD2, OGFR, OGT, OR1L8, ORC2, ORC3, ORC4, ORC5, OSBPL8, OSBPL9, OSTC, OSTF1, OTUB2, OXSR1, P4HB, PA2G4, PABPC1, PABPC4, PABPN1, PAF1, PAFAH1B2, PAFAH1B3, PAICS, PAK2, PALB2, PAPOLG, PARN, PARP1, PARVG, PASK, PATL1, PATZ1, PAXBP1, PAXIP1, PBK, PBRM1, PCBP1, PCBP2, PCBP3, PCDHA3, PCF11, PCGF1, PCGF2, PCGF6, PCID2, PCMT1, PCNA, PCNP, PCNX2, PCYT1A, PDCD11, PDCD6IP, PDCD7, PDE12, PDHX, PDS5A, PDS5B, PELO, PES1, PEX3, PFAS, PFKL, PFKP, PFN1, PFN2, PGAM5, PGK1, PHAX, PHB1, PHB2, PHC1, PHC2, PHC3, PHF10, PHF12, PHF14, PHF2, PHF20, PHF20L1, PHF21A, PHF23, PHF3, PHF6, PHF8, PHGDH, PHIP, PHRF1, PIAS1, PIAS2, PIAS4, PINX1, PKM, PKN1, PLAA, PLEC, PLEKHA2, PLK1, PLPBP, PLRG1, PML, PMS1, PMS2, PMVK, PNKP, PNN, PNO1, POGZ, POLA1, POLA2, POLD1, POLD2, POLD3, POLDIP3, POLE, POLR1A, POLR1E, POLR2A, POLR2B, POLR2C, POLR2H, POLR3C, POLR3F, POP1, POP4, POP5, POTEJ, POU1F1, POU2F1, PPHLN1, PPIA, PPID, PPIE, PPIG, PPIL2, PPIL4, PPIP5K1, PPM1G, PPP1CA, PPP1CB, PPP1R10, PPP2CA, PPP2R1A, PPP2R1B, PPP2R2A, PPP2R5D, PPP4R3A, PPP6C, PPP6R1, PPWD1, PRCC, PRDM10, PRDM15, PRDM2, PRDX1, PRDX2, PRDX4, PRDX5, PRDX6, PRIM2, PRKAA1, PRKACB, PRKAG1, PRKCA, PRKCB, PRKCQ, PRKD2, PRKDC, PRKRA, PRMT1, PRMT5, PRP4K, PRPF18, PRPF19, PRPF3, PRPF31, PRPF39, PRPF4, PRPF40A, PRPF40B, PRPF6, PRPF8, PRPS1, PRPS2, PRR12, PRR14L, PRRC1, PSAT1, PSIP1, PSMA1, PSMA3, PSMA4, PSMA5, PSMA6, PSMA8, PSMB2, PSMB3, PSMB6, PSMC1, PSMC2, PSMC3, PSMC4, PSMC5, PSMC6, PSMD1, PSMD10, PSMD11, PSMD12, PSMD13, PSMD14, PSMD2, PSMD3, PSMD5, PSMD6, PSMD7, PSME3, PSME3IP1, PSPC1, PTBP1, PTBP3, PTCD1, PTCD3, PTDSS1, PTGES3, PTPMT1, PTPN1, PTPN6, PUF60, PUM3, PURA, PURB, PWP2, PYCR2, PYGB, PYHIN1, QARS1, QRICH1, QSER1, RAB10, RAB14, RAB18, RAB1A, RAB1B, RAB27A, RAB33A, RAB35, RAB3D, RAB3GAP2, RAB5C, RAB6A, RAB7A, RAB8A, RAC1, RAC2, RACGAP1, RACK1, RAD18, RAD21, RAD50, RAD54L2, RAE1, RAI1, RALGAPA1, RALY, RAN, RANBP1, RANBP2, RANGAP1, RAP1B, RARS1, RASAL3, RAVER1, RB1, RBBP4, RBBP5, RBBP6, RBBP7, RBBP8, RBM10, RBM12, RBM12B, RBM14, RBM15, RBM15B, RBM17, RBM19, RBM22, RBM25, RBM26, RBM27, RBM33, RBM39, RBM4, RBM5, RBM6, RBMX, RBMX2, RBPJ, RCC2, RCOR1, RCOR3, RDH11, RECQL, RECQL5, REPIN1, RESF1, REXO1, REXO4, RFC1, RFC3, RFC4, RFC5, RFX1, RFX5, RFX7, RFXANK, RFXAP, RGS5, RHBDD2, RHOC, RHOG, RHOT1, RIC8A, RIF1, RING1, RIOX1, RLF, RMI1, RMP64, RNASEH2B, RNF10, RNF113A, RNF168, RNF169, RNF2, RNF20, RNF213, RNF40, RNGTT, RNH1, RNMT, RNPC3, RNPS1, RP9, RPA1, RPA2, RPA3, RPAP3, RPIA, RPL10, RPL10A, RPL11, RPL12, RPL13A, RPL14, RPL15, RPL18, RPL18A, RPL19, RPL21, RPL22, RPL23, RPL24, RPL26, RPL27, RPL28, RPL29, RPL3, RPL30, RPL31, RPL35A, RPL38, RPL4, RPL5, RPL6, RPL7, RPL7A, RPLP0, RPN1, RPN2, RPP30, RPP38, RPP40, RPRD1A, RPRD1B, RPRD2, RPS10, RPS11, RPS12, RPS13, RPS14, RPS15A, RPS16, RPS2, RPS25, RPS27, RPS27A, RPS3, RPS3A, RPS4X, RPS4Y1, RPS5, RPS6, RPS6KA1, RPS6KA5, RPS7, RPS8, RPS9, RPSA, RPTOR, RRAGB, RRAGD, RREB1, RRP12, RRP1B, RRP7A, RSBN1, RSBN1L, RSL1D1, RTCA, RTCB, RTF1, RTF2, RTN4, RTRAF, RUNX1, RUVBL1, RUVBL2, RXRB, SACM1L, SAFB, SAMM50, SAP30, SAP30BP, SAR1A, SARNP, SARS1, SART1, SART3, SATB1, SBK3, SBNO1, SCAF1, SCAF11, SCAF4, SCAI, SCD, SCFD2, SCMH1, SCML2, SCO1, SCP2, SCRIB, SDHB, SEC11A, SEC13, SEC22B, SEC23B, SEC24C, SEC61A1, SENP1, SENP3, SENP6, SEPTIN1, SEPTIN8, SEPTIN9, SERBP1, SETD1A, SETD2, SETDB1, SETSIP, SETX, SF1, SF3A1, SF3A2, SF3A3, SF3B1, SF3B2, SF3B3, SF3B5, SF3B6, SFPQ, SFSWAP, SFXN1, SGF29, SGO2, SH3PXD2A, SHPRH, SIN3A, SIN3B, SKA1, SKA3, SKI, SKIC8, SKP1, SLC16A1, SLC25A1, SLC25A11, SLC25A12, SLC25A19, SLC25A22, SLC25A3, SLC25A4, SLC25A5, SLC25A6, SLC27A4, SLC2A1, SLC35B2, SLC35E1, SLC39A7, SLC3A2, SLC4A1AP, SLC6A17, SLC6A18, SLFN5, SLTM, SLU7, SLX4, SMAD9, SMARCA1, SMARCA2, SMARCA4, SMARCA5, SMARCAD1, SMARCAL1, SMARCB1, SMARCC1, SMARCC2, SMARCD1, SMARCD2, SMARCD3, SMARCE1, SMC1A, SMC2, SMC3, SMC4, SMC5, SMC6, SMCHD1, SMNDC1, SMPD4, SMU1, SMYD3, SND1, SNRNP200, SNRNP35, SNRNP40, SNRNP48, SNRNP70, SNRPA, SNRPA1, SNRPB, SNRPB2, SNRPD1, SNRPD2, SNRPD3, SNRPE, SNRPF, SNW1, SNX1, SNX27, SNX3, SON, SOX4, SP2, SPATA2, SPCS2, SPEN, SPOUT1, SPRR1B, SPRR2G, SPTAN1, SPTBN1, SPTY2D1, SRCAP, SREK1, SRFBP1, SRP14, SRP54, SRP68, SRP72, SRP9, SRPRA, SRPRB, SRRM1, SRRM2, SRRT, SRSF10, SRSF11, SRSF2, SRSF3, SRSF4, SRSF7, SRSF9, SSBP3, SSR1, SSR3, SSRP1, STAG1, STAG2, STAMBPL1, STAT1, STAT3, STAT6, STEEP1, STIM1, STIP1, STK26, STK39, STK4, STOML2, STRBP, STT3A, STT3B, SUB1, SUCLA2, SUDS3, SUGP2, SUGT1, SUPT16H, SUPT20H, SUPT3H, SUPT5H, SUPT6H, SUPT7L, SURF4, SUZ12, SYMPK, SYNCRIP, TADA1, TADA2B, TADA3, TAF1, TAF10, TAF12, TAF15, TAF2, TAF3, TAF4, TAF5, TAF5L, TAF6, TAF6L, TAF7, TAF9, TAF9B, TAGLN2, TAGLN3, TAL1, TARDBP, TARS1, TASOR, TASOR2, TBC1D15, TBCB, TBCD, TBL1XR1, TBL3, TBPL2, TBR1, TCEA1, TCERG1, TCF12, TCF20, TCF3, TCF7, TCHH, TCOF1, TCP1, TDP2, TECR, TELO2, TERF2, TERF2IP, TEX10, TFAM, TFDP1, TFDP2, TFIP11, TFPT, TFRC, TGM3, TGS1, THAP11, THOC1, THOC2, THOC3, THOC5, THRAP3, THYN1, TIAL1, TICRR, TIMM50, TIPRL, TKT, TLE4, TLK2, TLN1, TM9SF3, TMCO1, TMEM33, TMEM43, TMEM70, TMEM97, TMX1, TNPO1, TNPO2, TNPO3, TNRC18, TOE1, TOLLIP, TOMM40, TONSL, TOP1, TOP2A, TOP2B, TOP3A, TOPBP1, TOR1AIP1, TOX4, TP53BP1, TP53RK, TPR, TPRKB, TPX2, TRA2B, TRERF1, TRIM25, TRIM27, TRIM28, TRIM33, TRIP12, TRIP13, TRIR, TRMT10C, TRMT1L, TRMT2A, TRRAP, TSLIG3B, TSN, TSR1, TTF1, TUBA1A, TUBA1B, TUBA1C, TUBB, TUBB4A, TUBB4B, TUBG1, TUBGCP2, TUFM, TXN, U2AF1, U2AF2, U2SURP, UBA1, UBA6, UBAP2L, UBE3A, UBLCP1, UBN1, UBN2, UBR4, UBR5, UBTF, UBXN7, UCHL5, UCK2, UFL1, UGT2B17, UHRF1, UHRF2, UIMC1, UMPS, UPF1, UPF3B, UQCRC2, URB1, URB2, USO1, USP10, USP11, USP14, USP22, USP24, USP34, USP36, USP42, USP47, USP48, USP5, USP7, UTP14A, UTP20, VARS1, VAT1, VAV1, VAV3, VDAC1, VDAC2, VDAC3, VEZF1, VIM, VIPAS39, VIRMA, VKORC1L1, VPS33B, VPS35, VPS4A, VPS4B, VPS51, VPS72, VRK1, WAC, WAPL, WARS1, WBP11, WBP4, WDHD1, WDR1, WDR12, WDR18, WDR3, WDR33, WDR36, WDR5, WDR70, WDR77, WDR83, WIZ, WRNIP1, XAB2, XPC, XPO1, XPO5, XPOT, XRCC1, XRCC4, XRCC5, XRCC6, XRN2, YARS1, YBX1, YEATS2, YEATS4, YES1, YLPM1, YTHDC1, YWHAB, YWHAE, YWHAG, YWHAQ, YWHAZ, YY1, ZAP70, ZBED4, ZBED5, ZBTB10, ZBTB17, ZBTB2, ZBTB21, ZBTB33, ZBTB35, ZBTB39, ZBTB44, ZBTB49, ZBTB7A, ZBTB9, ZC3H11A, ZC3H13, ZC3H14, ZC3H18, ZC3H4, ZC3H6, ZC3HAV1, ZC3HAV1L, ZC3HC1, ZCCHC3, ZCCHC7, ZCCHC8, ZEB1, ZFC3H1, ZFHX2, ZFP1, ZFP64, ZFP91, ZFR, ZFX, ZFYVE1, ZHX2, ZKSCAN1, ZKSCAN3, ZKSCAN4, ZMAT2, ZMAT5, ZMYM1, ZMYM2, ZMYM3, ZMYM4, ZMYND8, ZNF106, ZNF143, ZNF146, ZNF148, ZNF207, ZNF217, ZNF24, ZNF276, ZNF280D, ZNF281, ZNF292, ZNF316, ZNF318, ZNF326, ZNF362, ZNF384, ZNF407, ZNF446, ZNF451, ZNF512, ZNF512B, ZNF516, ZNF521, ZNF571, ZNF592, ZNF594, ZNF605, ZNF609, ZNF629, ZNF638, ZNF644, ZNF654, ZNF655, ZNF66, ZNF687, ZNF777, ZNF8, ZNF830, ZRANB2, ZW10, ZXDC
Column: NIHMS2219882-supplement-2.xlsx-Table_S1-Unnamed_1

Paper: PMC13773551
